Paper: PMC5302127 (part 1 of 2)
Gene lists read by software from the paper's tables and supplementary files (Rummagene). Names were converted to human gene symbols, whatever the organism studied; row order is not kept.

Column: NIHMS832530-supplement-supp_table7.xlsx-FH-AGO2-WT-Unnamed_5
Caption: bound primarily to sites within mRNA 3′ UTRs (Fig. 6a, Extended Data Fig. 10b, **Supplementary Table 7**)
Genes (646): NUFIP2 ZFYVE16 SPATA2 NACC1 REST MORF4L1 ISYNA1 FBXO46 COL1A1 IMPDH1 SPG7 MPRIP TNFRSF10B LOC102724594 CEACAM19 ZNF503 PKM BAIAP2 ITGA5 ZBTB47 EFNA1 OXSR1 ZNFX1 KCNH3 SRF SLC7A5 H2BC12 SLC38A2 BHLHE40 CAV2 MAP2K3 CREBBP DUSP5 CLDN4 CPOX JUND TMA7 TMBIM1 KMT2B VMP1 STC2 ADM TMEM109 BRD1 TBC1D20 HSPA1B RAF1 CTXN1 CDV3 TMEM184B IGF2 ARHGAP12 SCN1B ARFGAP1 TMUB1 ATP8B2 EIF1AD CDR2L GPR157 HNRNPUL1 NR4A1 LDLR TGIF1 NUP210 GRAMD1A RNF38 STK40 JPT1 HMGA1 KIAA0232 ZNF282 AKT1 LIMA1 RREB1 CASP8 SLC35E2B MED13 DKK1 MAP4 ZIC2 SOX4 FBXL16 EREG UAP1L1 MYDGF MDM2 EHD1 OAZ1 PIM1 EMC1 CFL2 MFAP2 CAPRIN2 CDC25B ACVR2B NRBP1 ZBTB46 JARID2 DCAKD ULK1 KLF3 KMT2D CALM3 GDF15 COX6A1 ZFHX4 PPHLN1 RNF44 SCD ZBTB5 FASN ITPRID2 ERF DDX3X SDF4 CCAR2 EP300 XYLT2 RHOB ZFP36L1 H3-5 FURIN TNFSF9 SH3BP2 SLC6A9 CBX4 C3orf52 H4C16 MAVS CELF1 KHSRP SPRY4 HYOU1 FBXW7 PTP4A1 EIF4A2 ANKRD27 STX10 SETD5 FBRSL1 ANKRD46 NCLN ERO1A REXO1 SERPINH1 LOC102724334 KIAA1958 TMEM250 UHMK1 CYTH1 CERK AP1S1 PLXNA1 ITGB1 SLC7A1 CDC25A OSBPL5 EMC10 ZBTB20 PHC2 R3HDM4 SBK1 IER2 ZNF281 PDPR PKD1 NECTIN1 ZNF708 FAM3C AK4 CCNE1 ZFP36 TNRC6B HIF1AN CERCAM SLC39A14 CHD7 COPS5 LRFN1 GLIS2 PCCA JUNB CAPN1 SERTAD3 LMNA CACUL1 LYPLA2 BBC3 EIF5A RARG EXTL3 NSD1 MAP2K7 NR1H2 ADGRE5 DDI2 SPIRE2 MCM7 SH3GL1 CPNE7 IGF2BP3 H1-0 SLC17A5 RMND5A TOR2A GAN CAMTA1 RDX BRI3 HNRNPK HES6 TGFBR2 YWHAG GGA3 RRP1B DUSP6 PHF12 ANKRD11 MYRF SLC2A4RG PRR14L BRD3 DOC2B TRIB1 RUSC1 CALU KLF6 H3-3B KLF16 H3C14 RBMS1 UBE3C JMJD1C TLNRD1 USP22 YDJC SRSF4 ARID1A ABL1 PPP1R12C PHLPP2 MKNK2 UBN2 SAMD4B TNPO2 KLHL15 BAHD1 CADM4 ZNF92 WEE1 MYC PIP4P1 PAPOLA SATB2 UGCG TRAF2 GTF3C4 ZNF512B CDC34 TRABD ASB13 VHL GRINA ID1 DNAJB9 KMT5C FXR1 MATCAP1 WDR5 FGFR3 PPIF ABHD18 DUSP8 ZCCHC14 CRK EZR FBXO31 TUBB KLHL28 GPSM1 IREB2 PLAGL1 ATXN1L ARID3A SLC67A2 ANKRD52 ANKRD30BL CCNT2 PRMT5 NECTIN2 CLTC ATG9A MSI1 BTBD2 HIC2 ADAM19 YY1 SEC14L1 RSRC1 SDC1 RPAP1 GRM4 VCL TMBIM6 HIPK2 RGS2 CERS2 VDAC1 BCL2L11 MTAP SUFU TNFRSF1A RFC2 SCARB1 IP6K1 MYLIP FAM222B B4GALT5 ZFTA MYO1C MYADM HOXA3 TSC22D2 CLDND1 RRP1 SLC4A7 DCBLD2 RPS29 TCF7L2 DDX6 BTG2 ZNF469 PPP1R37 NOVA2 CLVS1 ITPRIPL2 SEMA4C FOXO3 PDP1 LIMD1 ZYX RTKN PANK3 RRBP1 SERTAD2 MCL1 LMBR1L EEIG1 TNRC6C MRPS7 NOTCH1 ZBTB7B NFIX SOX12 SESN2 CHD4 SLC25A22 BCL9L CNOT12 MTCL2 MGAT4B HUWE1 PLEKHJ1 KLHDC3 MBD1 OGT CSPG4 CTSD ZC3H12C MAZ KDM2A MINK1 PDIK1L TMEM245 PLAU SMURF2 PMAIP1 REPIN1 PSAP EFNA3 NUCKS1 LMNB2 HAS3 BRPF3 SLC25A25 SRPRA SLC39A13 EFNB2 DNAJB14 ANXA2 SKI ARL6IP1 TET3 ZFHX3 TUSC2 PLAGL2 F3 EGR1 APLP2 KIF2A CEP170B ZNF107 ABHD5 MBNL1 FRS2 GDI1 PRKAR1A RNF4 NCKIPSD FZD5 GPC1 DUSP2 DICER1 CASKIN2 F2RL1 GPR137B CANT1 EMP1 SPINT1 MAFG NFKBID MET ZFP36L2 RNF130 PABPN1 CALM1 BRWD3 UBE2J2 FSCN1 CCDC71L DUSP7 SLC26A6 RUFY3 IER3 PPP1R15B SH3BGRL3 MAT2A VGF SEPTIN9 TECPR2 BCL2L12 DOHH MOB3A TMED9 LATS2 AP2S1 PSAT1 SPPL2B ZCCHC3 CTDSP1 PPP1R9B TMEM259 CLCF1 REEP4 ATOSB PLEC LAPTM4A TCF7L1 ABCE1 LONRF1 TP53INP1 NCOR2 PPM1F MIDN FBXL19 CPA4 MAPK6 VPS25 MT1G SOCS7 TRIM28 TIMP2 TFRC EPHA2 ZDHHC18 TADA2B ERI1 PNPLA6 ZC3HAV1L ARHGDIA GTPBP2 MAST1 TRAF4 VPS37B COL4A5 WAC CNEP1R1 SEMA7A DDA1 CCND1 FHIP2A KCTD20 LOC102724428 NDST1 ENPP5 ASPNAT HS3ST1 PIP5K1C DENND5B REEP3 LRRC57 NAT14 CDKN1B CLN8 MAP3K14 PIM3 ORMDL3 CLUH SERPINB9 REEP5 TNFRSF12A EIF4G1 ZNF267 GINS1 TANC1 EIF4G2 RO60 SYVN1 KDM6B DOT1L AGO2 MIER2 SLC16A3 UHRF1 SAE1 ELL SDC4 BDKRB2 ZBTB7A TUFM RPLP1 CIC H2AX GPCPD1 TOMM40 XIAP SOCS1 PLEKHA1 RCC2 SUSD6 SET GAPDH YOD1 LAMC1 ONECUT3 SFN NIBAN2 GBA2 PERP PPARD SPATA2L HIPK3 BAP1 MMP15 RBFOX2 SIK1 CDK6 PES1 IFFO2 MNT DDIT4 CDKN1A G3BP2 PCNX3 FTL DNAJB1 GPRC5A PDE4A TTYH3 ZNF652 SLC29A2 ACTN4 TNRC6A NR6A1 UBE2K SIN3B DCAF12 NEXN SMARCE1 ZBTB34 SSH2 CNN2 ETV3 LAMP2 LIF NACC2 KCNC4 TSPAN4 NPLOC4 FOXK2 KMT5A ERRFI1 AGO4 PGK1 FLNA UBE2Z FAM193B RBM38 MKI67 TOR4A CBX2 E2F3 SYNGR2 WNK2 CDK2AP2 CBX6 NFIC ANKRD33B SEMA6B LIMK1 KPNA2 GIGYF1 MIER3 PLPP2 TNFRSF10A CDCA4 U2AF1 PHTF2 LHFPL2 ATG16L1 INSIG1 ZNF217 CKAP4 TOB2 HMGA2 S100PBP TET1 KCNN4 RHEBL1 TXNRD1 SCAMP2 PARD6B TICRR TLCD5 PROSER3 SREBF2 EFHD2 SLC30A3 ATXN7L3 CRKL BAZ2A BMP4 GNA11 PRSS8 FOSL1 HM13

Column: NIHMS832530-supplement-supp_table7.xlsx-FH-AGO2-WT-Unnamed_7
Caption: bound primarily to sites within mRNA 3′ UTRs (Fig. 6a, Extended Data Fig. 10b, **Supplementary Table 7**)
Genes (645): PLAU TOR2A PIM3 STK40 SLC29A2 HS3ST1 PDP1 ABHD18 TMEM250 RGS2 MED13 ZBTB46 PHF12 RARG FOXO3 SLC35E2B MAZ PPP1R9B IGF2 RREB1 BCL2L11 AP2S1 CASKIN2 SERTAD2 ZNF217 GTF3C4 MYO1C APLP2 ZNF267 COX6A1 CPNE7 MTAP GBA2 PMAIP1 KCNH3 ACTN4 BTG2 EP300 REPIN1 PHLPP2 TOB2 MDM2 PSAP SMURF2 TCF7L2 TCF7L1 FBXL19 HIPK3 PPP1R15B DOHH MIER3 FBXL16 SEMA4C SDC4 RPAP1 DDX6 ISYNA1 PLAGL1 KCNN4 CLUH TRAF2 LMNA BTBD2 BMP4 MBNL1 TMEM109 SESN2 CDKN1B H3-3B RAF1 SKI IER3 ATG16L1 CBX2 BHLHE40 HMGA1 ZFTA TNFRSF10B NCLN BCL2L12 RBM38 CFL2 PRMT5 AKT1 BRWD3 SPIRE2 H2AX CRKL TGIF1 MAP2K7 MAT2A TNFRSF1A SLC25A25 MAFG PROSER3 LYPLA2 GRAMD1A SERTAD3 PLEC SYNGR2 FTL ZYX KHSRP PKD1 FAM3C RCC2 REEP3 SLC7A5 SH3GL1 HOXA3 NEXN SLC38A2 MAP3K14 GPRC5A H1-0 CTXN1 UBE3C SFN SLC30A3 ZNF282 ZNF281 HM13 CCND1 HNRNPUL1 SOX12 SLC39A13 ZNF503 RO60 CLDND1 UHRF1 DDIT4 DUSP8 ITGB1 ZNF107 MMP15 ZC3H12C TADA2B LIF S100PBP NACC2 PLXNA1 HIF1AN ETV3 PPM1F EEIG1 ARHGDIA EHD1 CERS2 UHMK1 GPR137B DCBLD2 GLIS2 PHTF2 CLCF1 PPP1R12C REXO1 ZNF512B OAZ1 BAHD1 LOC102724594 FHIP2A TFRC DOT1L FASN TET1 TXNRD1 TICRR CDCA4 ERO1A EMP1 KMT5A LAPTM4A CNN2 NACC1 SDC1 CAPRIN2 ORMDL3 AK4 HSPA1B LRFN1 PDPR UBE2K TSC22D2 HIC2 NRBP1 OGT LMNB2 TANC1 MYADM VGF TNRC6C PES1 ANKRD30BL PSAT1 NOVA2 ZBTB47 CAPN1 MAST1 KMT5C VPS37B CDR2L MYC CLVS1 PPHLN1 ZNF469 GDF15 REEP4 SERPINH1 GAN JUNB RRBP1 FBXO31 KLF16 SBK1 EMC10 MYLIP PRR14L TOR4A KDM2A PIM1 CDKN1A KLHDC3 EIF4G1 CCAR2 CBX6 NR6A1 GIGYF1 MYDGF NCKIPSD LIMA1 BAZ2A MINK1 CADM4 IREB2 HNRNPK OSBPL5 PTP4A1 BRD3 JMJD1C C3orf52 TBC1D20 ERI1 SET H3C14 SH3BGRL3 COPS5 TLNRD1 SRSF4 AGO2 SOX4 RPS29 NFIX TNFRSF12A CACUL1 DUSP5 CNEP1R1 TRAF4 NUCKS1 KIAA1958 STC2 ITPRIPL2 SRF SEMA7A MORF4L1 VPS25 GTPBP2 NFKBID SLC17A5 DICER1 PPIF PLPP2 ZBTB5 MFAP2 SLC16A3 FURIN PCNX3 FBXO46 UBE2J2 DUSP2 ERF CEP170B SRPRA CCDC71L KLHL28 LMBR1L CLDN4 SCAMP2 GNA11 SETD5 MGAT4B SPG7 PHC2 COL4A5 MTCL2 LHFPL2 TNRC6A WEE1 ZBTB7B F2RL1 TMBIM6 CTDSP1 ERRFI1 BDKRB2 FAM222B HAS3 MATCAP1 GAPDH GRM4 HUWE1 PDE4A BBC3 B4GALT5 CPOX PDIK1L ZCCHC3 TMED9 YOD1 USP22 MCL1 FBRSL1 AP1S1 TRIB1 MAP4 DNAJB14 RNF44 ANXA2 TNRC6B SLC6A9 UAP1L1 IGF2BP3 GINS1 SLC67A2 UBE2Z RFC2 CDV3 ATG9A ATP8B2 LRRC57 SCN1B SLC7A1 SPATA2L CDK6 ATOSB KIAA0232 BAP1 E2F3 VHL ADAM19 TNFRSF10A SOCS1 TSPAN4 DNAJB9 FAM193B RRP1B NUP210 SUSD6 PKM CTSD SLC39A14 F3 UBN2 SDF4 TLCD5 SIN3B PARD6B AGO4 RHEBL1 SLC26A6 REST CALM3 TMUB1 ATXN1L YWHAG CDC25B RNF38 JPT1 CHD7 MCM7 MIDN IFFO2 VMP1 ZBTB20 ZBTB34 EFHD2 BCL9L GRINA PNPLA6 MKNK2 JUND PPP1R37 TTYH3 NOTCH1 SAE1 EXTL3 CASP8 CERCAM SREBF2 ASB13 MET ARL6IP1 EIF1AD TOMM40 INSIG1 PCCA ZDHHC18 NECTIN2 NPLOC4 TMEM245 IMPDH1 ZFP36L2 ULK1 JARID2 KMT2D RPLP1 EPHA2 DOC2B SERPINB9 PRRC2B ENPP5 SSH2 MAVS SH3BP2 PERP SMARCE1 PRKAR1A NDST1 H2BC12 CDC34 SIK1 LIMD1 MAPK6 SCARB1 EFNA1 RUFY3 PGK1 CALU MIER2 CDK2AP2 CHD4 PLEKHJ1 TIMP2 SLC25A22 RTKN CSPG4 CLN8 PAPOLA MBD1 KDM6B EZR STX10 DDA1 ASPNAT EMC1 EFNB2 SLC2A4RG FOXK2 ZFHX4 CDC25A ARFGAP1 CAMTA1 SLC4A7 IER2 DKK1 TUFM SOCS7 EFNA3 PIP4P1 DENND5B ARID1A RSRC1 SPRY4 NIBAN2 ZNF92 KLF3 CLTC MKI67 ONECUT3 CRK LAMP2 LATS2 LIMK1 SCD HES6 KPNA2 VCL GPC1 DUSP6 RHOB ARHGAP12 CEACAM19 WNK2 XIAP ANKRD33B SATB2 RUSC1 ITPRID2 YDJC CALM1 ZFYVE16 MYRF G3BP2 TMEM259 FXR1 ANKRD46 SAMD4B COL1A1 ZC3HAV1L TMEM184B FOSL1 BRI3 CAV2 ADGRE5 OXSR1 ZFHX3 ZFP36L1 NSD1 REEP5 VDAC1 TUBB TMA7 EREG ITGA5 UGCG RBMS1 ANKRD27 NR4A1 SEC14L1 ARID3A ZNF652 ZCCHC14 ZIC2 H4C16 ZNFX1 PANK3 ACVR2B WAC TECPR2 CCNT2 KIF2A ATXN7L3 RDX GPR157 BRD1 TRIM28 EGR1 YY1 FGFR3 TGFBR2 RRP1 LONRF1 ZNF708 MPRIP TUSC2 SUFU HYOU1 ELL DCAF12 ZBTB7A CPA4 CIC RBFOX2 MRPS7 IP6K1 BUB1B-PAK6 GGA3 ABHD5 RNF130 ADM SPPL2B NFIC PIP5K1C DUSP7 PPARD ZFP36 TP53INP1 KLHL15 ANKRD52 R3HDM4 GPSM1 DCAKD KLF6 EIF4A2 TMBIM1 PLAGL2 H3-5 ABL1 SEMA6B EIF5A LAMC1 KMT2B SYVN1 NECTIN1 RMND5A MNT CYTH1 FLNA NCOR2 WDR5 DDX3X PLEKHA1 DNAJB1 TET3 BAIAP2 ANKRD11 SPINT1 FBXW7 MSI1 EIF4G2 PRSS8 TRABD CANT1 CBX4 MT1G FRS2 LDLR CREBBP CNOT12 NAT14 U2AF1 TNFSF9 NR1H2 CCNE1 SPATA2 GPCPD1 ABCE1 NUFIP2 CELF1 KCNC4 CERK MAP2K3 KCTD20 BRPF3 ID1 GDI1 HMGA2 RNF4 MOB3A CKAP4 TNPO2 FZD5 FSCN1 HIPK2 PABPN1 DDI2 XYLT2

Column: NIHMS832530-supplement-supp_table7.xlsx-FH-AGO2-5XA-Unnamed_5
Caption: bound primarily to sites within mRNA 3′ UTRs (Fig. 6a, Extended Data Fig. 10b, **Supplementary Table 7**)
Genes (1438): RITA1 SOCS3 ARHGEF12 PURA ATP6V0E2 JUN CTSA CAV2 CC2D1A STRN4 HIC2 SH3BGRL3 TIFA GDF15 LONRF1 TFPI SREBF2 LMNA SKI TOR4A HIPK2 MEX3D CAV1 ZFYVE9 CREBBP KIF21A DDX3X HERC2 EFNB2 DCBLD1 ASPNAT PGK1 WNK1 FASN CCNT1 MAP4 FBRSL1 JPT1 PACS1 EIF4G1 STAT3 BCAT2 MAP2K3 FAM110C MGAT4B DENND5B ZNF395 FBXO31 CTXN1 KHSRP PDP1 CKAP4 GRSF1 EP300 ZBTB5 RIPOR1 BSG RAP1GAP2 MOGS SOCS1 RPS29 UQCR10 POLR1A REEP4 PARP1 ZYX ANKRD46 CCND1 SLC2A1 NR6A1 ASAP2 SUN2 TNFRSF1A FAM161A IL6R SPTAN1 UBE2O DCUN1D3 CHD7 MAF1 NFIA ADAM11 TMBIM6 NCOR2 HYOU1 CDK6 RAB22A EFHD2 PPHLN1 SLC30A3 RTL8A GPC1 CDC34 BCL9L NFIX GLIS2 MYADM MIER2 RFX1 DALRD3 MAPRE3 DESI1 SOX12 ATXN7L3 SCARB1 IGF1R PSME3 LMBR1L PIGT MIA3 MOB1A MYBL2 TRIB1 SRRM2 CDC42EP2 SRM AP2A1 SERPINH1 TIGAR PRMT2IP PPP1R15B POLDIP2 STARD7 CSTB CARM1 SIK1 HGH1 PSAP IGF2BP2 CYB5R3 FLNA S100A16 SIN3B XYLT2 ARID3A TRIM28 PDE7A SETD7 PAPOLA SLC5A3 ATR ZNF791 TAOK2 PRRC2C RFC2 LASP1 SESN2 NUFIP2 ATG9A DNAJB12 CECR2 FRMD8 ARK2C SPTY2D1 RNF31 CEACAM19 ACVR1B ARID3B RHEBL1 TMEM64 CCDC71L ARF3 QARS1 RPS6KC1 TPI1 FOXJ3 TULP4 SON LRRC57 GRB2 TACC1 ITGA3 RBSN SOCS7 TCP1 PCBP2 FOXO3 AMD1 NCOA3 YWHAZ RCC2 AREG TMEM41A TNFRSF10B HNRNPUL1 MID1IP1 CHPF CACNA1H TIMM17A YWHAH PODXL EIF4EBP2 NUP58 CSDE1 NTSR1 FXR1 TMUB1 STK11 BBC3 SMARCA5 GPBP1 NRARP RO60 GPHN SF1 MTCL2 HBEGF SNRNP200 SERBP1 SLC60A2 DOHH CAVIN1 GAPDH RAB11A KLF2 SEC16A G2E3 HSD17B10 ZNF865 TOP1 INO80D GFPT1 JUND KMT5A SLC29A2 BCL3 KPNB1 CTNND1 BCORL1 MEF2D TIMP2 RARA DAB2IP EEF1D DCAF15 MTA2 SEC61A1 CUX1 ZMIZ1 NKRF PLK3 KLHL15 ANKRD11 R3HDM4 ESPL1 SACK1H SPATA2L KMT2A AP2S1 RUSC1 CPA4 OSBPL5 TRIAP1 DNAJB14 PHLPP2 SLC52A2 ANAPC2 HOXA1 KIF5B SLFN5 TOR2A SKP2 ARHGAP29 UPF1 YWHAG TRAF4 GPR157 TRIM56 CALR ARF1 SPRY4 NOLC1 TRIO MED1 ZNF800 PRR14 DNAJC5 GTSF1 COPS5 MEAK7 LARGE2 LIMA1 TAF1 ENTREP3 MOB3A PLEKHJ1 MAU2 ASB13 ELK3 TRABD ANO8 FHDC1 GNAI2 NCS1 ARRDC3 H2AC6 TNFRSF12A ARF5 COMMD5 ISYNA1 AKAP12 SEPTIN9 EIF4A2 SAR1A CLSTN1 KCNK6 RAD54L2 U2SURP DNASE1L2 PDE4B MED13L EMP1 ADGRE3 TMEM245 HDGF SOX9 SLC22A23 MALL TET1 OXSR1 CHMP7 PRDM1 PABPC1 DYNLT1 ULK1 RSL1D1 TSPAN14 UBE2Z PLAU YOD1 CYP24A1 RAB5B JAG2 RNASEK NCLN LMNB2 MEN1 DUSP5 GATA2 GBA2 ING5 UBN2 RNF19B SREK1 KLF16 PHC2 ADISSP ZNF92 TMEM167A TICRR ZFP36L1 MT2A NMD3 SESTD1 H3C4 SLC4A7 TSPAN4 UGCG MAML1 USP36 ATXN2L ARHGAP18 DDIT4 PPIF DNAJC16 E2F3 PHF12 NOP14 U2AF1 ZCCHC3 G3BP1 NUP62 PXDN DUSP7 MATCAP2 ELL ZNF827 PALLD ERRFI1 ATP6V1G1 GSK3B GRINA NDST1 PRCP CLCF1 LRCH4 RPL18 ORMDL3 METAP2 TUBB AGRN ANKRD52 TUBB4B KLC2 C8orf58 CMIP FAM222B KCNN4 EIF2S3 KMT2B MAP7D1 OTUD4 ANP32D RAB35 DOC2A TLCD5 NFKBID HSPG2 FAT1 ARHGEF2 ZNF609 HSP90AA1 GTPBP2 H3C15 RLF TATDN2 TNRC6B SLC19A1 PLEKHB2 FCF1 XIAP EPB41L4B H3-3B NICOL1 APLP2 DAPK3 ZNFX1 PCIF1 COL4A5 KCNH3 MYC HMGB1 FBXL18 AGO2 HS3ST1 PXN AP2M1 LAMA5 TUSC2 PNRC2 CLCN5 CSPG4 CLDND1 CASKIN2 HOXB6 IFFO2 TVP23B BCL2L11 CUEDC1 JARID2 FBXL16 CCDC117 PFN1 ROMO1 CDC50A ZFP91 NR1H2 FOSL2 ACADVL GADD45GIP1 RRM2 MRTFB SKP1 PHC3 VDAC1 ABCC2 ID3 REV3L VTI1A G3BP2 CEP170B ZNF512B ADNP GRK6 HMOX1 DBN1 OTX1 TMEM184B SATB2 IPO7 ZNF708 SLC25A22 EIF5A CLTC ERF DPF1 ZNF579 ARID1A LRP10 H1-0 KITLG DENND4B SND1 ERO1A RTKN CRKL HNRNPA0 NUP210 ACVR2B PABIR2 ATG16L1 GRM4 ITGB5 ELFN2 SLC25A10 TMEM127 CDCP1 VMA21 SPATA2 REST PHF8 PIEZO1 ZBTB7B TRMT112 ZSWIM6 STC2 SLU7 TFRC PNPLA6 SLC25A44 MIER3 QSER1 ZBTB39 PHACTR4 PDCD11 THRA ATG12 GRK2 SCD WAC SRSF4 GINS1 CCNF H2AC17 PIP5K1C ATOSB WDR6 FGFRL1 S100A11 STOM PIK3R2 RBM14 POGZ ETV3 FAU VAPB SPCS1 F3 PPP3CA SLC7A5 EREG BDKRB2 TGFA WEE1 GIPC1 PLEC ONECUT3 HEXIM1 SOWAHC IMPA1 PSAT1 MBD6 ADGRL1 USP37 ZNF25 CBARP RDH11 SPC24 CDKN1A H3-5 H2BC15 MSI1 UBTF MFHAS1 TP53INP1 SRF IGF2BP3 POLR1G TCF7L2 CSNK1E SLC16A3 CYP51A1 PRR14L DVL1 VPS39 MRPL12 MAP2K7 TBC1D31 RAP2B VGF BAHCC1 SCN1B SERF1B PXYLP1 MAFG FOXC1 BAIAP2 PI4KB MATCAP1 PCMTD1 IGF2 ABL1 DDA1 CROCC TMA7 PSMD3 RBM12B KLF6 DCAF7 MAPK1 MINK1 SUN1 CNEP1R1 ZMYM3 TECPR2 SLC45A4 NAA40 SRRM3 PARD3 ANXA1 REEP3 CDT1 SPRTN MNT ATP11A UBAP2L WNT16 LNPEP STK35 MAP3K9 CBX6 METTL2B CDR2L ISCA1 S100A10 BTBD2 DDI2 TRIP10 SLC67A2 POLR3A NAPEPLD LARP1B AKT2 HAS3 CD276 RGS2 RPL41 LETM1 PMP22 DKK1 PRKACB RNF4 NCKAP5L CERCAM IMPDH1 RAPGEF1 EIF3G MXD4 PAM ZFP36 ZFP36L2 PPIL4 ZFHX4 CEBPA GID4 CHAMP1 LOC102724594 PIP4K2A EZR CCNT2 NACC1 AXL WBP2 ATP13A3 WASF1 CDKL5 RTN4 H4C14 CREB3L2 SDC1 CYTH1 P3H1 OPA3 CDC42SE1 NIN MKI67 TOB2 DEGS1 NF2 KIAA0232 NUAK2 PANK3 DSG2 NSD2 PLEKHG5 TNFSF9 LRRC58 RARG CCNE1 PARD6B COL6A2 PLK2 ZC3HAV1L CDS2 SYNGR2 MSI2 EMC10 TMED9 MMP15 NUDT19 TSC22D1 LDLR HMGA2 WDR82 METAP1 RPL30 DUSP4 CELF1 FOXK2 RPAP1 ZBTB37 PGM2L1 RASSF3 SLC43A2 CHD2 PPP1R37 SPINT1 FOXD1 EIF1AD SLC39A14 RETREG2 YRDC TMEM43 ZDHHC1 COL1A1 ABHD12 BRK1 NPLOC4 RPL7A COQ8A NKIRAS2 CHAC1 MAGI1 CCNI MET TSC22D2 ZNF385A NIBAN2 FAM53B EHD1 WDR5 PPIB SMARCAD1 NAB2 SLC37A1 H2AX SMIM13 EFR3A SERPINB9 MLEC MAN1B1 EGR1 MIB1 ZNF281 DVL3 SPPL2B PDPR MDM2 MOV10 GGA3 LPCAT3 HMGXB4 LMTK2 HIPK3 SCAMP2 NOC2L PRSS8 CCAR2 RGS6 CDC25A DYNLL2 RPS6KA3 MSN RABGAP1 ABHD5 FAM234A BTG2 RNPEPL1 RERE KIF2A TTL COX6C NSD1 IRF2BPL CD164 GIT1 TRAM2 NRBP1 BRD1 SCML2 SDC4 PDXK USP42 PHAF1 NOTCH1 LPCAT1 CBX4 SEMA4B ZNF652 PABPN1 DNMT3B SETD1B BLTP2 MPZL1 SHLD2 H4C16 SPEN TRIOBP TLE5 MAPK8 DCAF8 ITPRIPL2 FTL SNAI1 KATNAL1 TMCC1 BMP4 ISG20L2 PLAGL1 IFNAR2 PDE3A CBX1 PTGES3 PROSER3 ALG3 KLHDC3 BAP1 C6orf62 PHLDA1 SLC39A13 RBFOX2 WNK2 SLC17A5 STRADB BIN1 LIF SLK ZNF346 ADAM19 NECTIN1 AZIN1 ZNF264 DUS2 RPS19BP1 PCCA ATP13A2 BRI3 LAPTM4A SNIP1 CD151 KPNA4 AGO4 PHTF2 RETREG3 VHL BICRA GAK SLC71A1 SYDE1 RUFY3 CFL2 ZBTB4 SERTAD3 DGKD SLC7A6 ARHGAP12 GDI1 PBXIP1 MYLIP FBXW7 POLR3G FNDC3B CNOT12 SUCO PIP4P1 PTP4A1 CBX2 ADGRE5 HSPA1A CSK APH1A TMEM121B PTPN14 PIAS4 ZNF367 DOT1L TBC1D17 ANXA2 SEMA4C MAST1 CELSR1 MDK BRPF3 BRD2 RRBP1 ZDHHC7 SYNE4 SRSF2 MTAP RNF130 SLC35E2B ALDOA TSKU ACTR2 RTL8C KLF3 ATXN1L SLC26A6 PLXNB2 IREB2 FOSL1 ZNF267 IGSF8 ITGB1 BRMS1L RBMS1 JMJD8 KCTD2 LRRC8A RAN E2F1 NR4A1 LHFPL2 TRAF2 GAN CACUL1 CERK HNRNPK GPR137B PPP1R9B CRK ATP8B2 PPRC1 ALKBH5 FBXL19 STK40 INF2 SYVN1 ARL6IP1 C11orf68 WASF2 POFUT4 SETD1A ACTB ANKRD27 ZC3H12C CDCA4 KDM4A PSMB2 CEP295 MLXIP ANKRD13B MYH9 ATF7 SH3GL1 LBR DDX21 TRAF7 SUSD6 SMARCD1 AAMP PCBD1 TMEM170A TUBA1C MRPL20 DPY19L1 RHPN2 MCM7 CEP19 RRP1B KDM6B PER1 PLXNA1 TEP1 SBK1 PRDX1 HMGA1 IVNS1ABP MAZ RASSF7 ZDHHC18 PLXNA3 BAZ2A MCL1 RGS16 ZBTB47 SP6 TMED7-TICAM2 FGFR1 MEPCE MROH6 TOMM40 VCL COL27A1 RNF44 PDIK1L SLC25A25 CDKN1B MIDN FKBP4 MFAP3L CDK16 SEMA6B KCTD20 ZFYVE16 FAM53C PSKH1 ARHGAP39 ZCCHC14 ABHD10 LSM14B PGAP4 UHMK1 RIMS3 QKI ZEB1 MPV17L2 NPM3 NUTF2 PTPRJ CTDSP2 BRWD3 SLC6A9 ZBTB34 FURIN CLASP1 EPHA2 TMEM168 ZFTA SLC35A4 LIMD2 HIF1AN CPTP BAK1 CCDC9 KMT2D SEC23A KLHL28 PPFIA3 G6PC3 COL6A1 TMED5 MAP3K14 SEMA7A KCNC4 PDP2 COX6A1 IPO9 SLC25A37 MBD1 TUFM RBM38 MORF4L1 CMTM4 THEM6 CRCP UBQLN1 TIMM10 NFE2L2 EML3 NUCKS1 RREB1 DHCR7 ITGA5 PEDS1 LEPROTL1 KAT6A POM121 NXN EFNB1 PDE4A NECTIN3 OGT VPS37B DDOST ADM RNF38 MRPS7 TES BACH1 NDUFB2 AP3S1 DPM2 AP5B1 ALDH1A3 REEP5 CPOX IQSEC2 USP31 POLR2A RSRC1 YTHDF1 KIAA2013 MAT2A SAPCD2 NOVA2 CAPN1 DGCR2 LYPLA2 EIF4G2 NACC2 MFSD12 KMT2C GNA11 IPMK TCF7L1 CERS2 CBX8 UBE3C DNAJB9 TGIF1 OTUD7B RNF111 PPDPF ZNF91 CDK2AP2 FSD1L CDC42 SMURF2 QSOX2 PIM1 FEM1A EMC1 DCBLD2 EPHB4 ATP2A2 ZNF74 ABCE1 CENPB MBD3 CD59 FBXL6 AGFG1 VPS25 UBE2K GPSM1 GPRC5A ZBTB7A ATXN7L3B KLHL18 ROCK2 SPOP TBC1D24 C3orf52 E2F4 ZC3HAV1 PTPRF BRD3 KMT5C TMBIM1 TTYH3 LYSMD4 POM121C VMP1 GALE TET3 ODC1 F2RL1 ZNF740 H2AC13 LIMD1 FGFR3 MRPL11 PRKRIP1 ALG13 LATS1 XPNPEP3 RAF1 TMEM138 EXTL3 CAPZA1 LATS2 TMED10 KDM2A CALM1 C1QTNF6 CNN2 SMARCD2 EHD2 RANGAP1 ZNF217 NFIC CADM4 SHISA5 SFXN1 LTV1 LRRC59 SLC1A5 MAPK6 TNRC6A TMEM109 TRAPPC14 ZFHX3 PALM2AKAP2 BCL2L12 TNRC6C AGPAT4 STK38 CDV3 GNL3 TOR1B PIM3 FZD6 DNAJB1 DDX6 SLC35D2 TMEM201 H2BC12 SNX4 CTDSP1 RAB1B INSIG1 RHOC MTDH ERLIN1 TUBA1B POLR3D PDHA1 CALM3 LGALS3BP APBB2 SLC7A1 SAE1 MARCKSL1 TOMM20 MAVS CYBC1 XXYLT1 SELENON LTBP3 DHCR24 SAMD8 RNF135 B3GNT5 SIX5 RMND5A TOB1 HOMER1 IP6K1 CALU GIGYF1 CAPRIN2 FAM217B CNOT4 FSCN1 PIP5K1A MYRF PTGFRN PAFAH1B1 CHERP TTLL12 REXO1 GSR ITPRID2 WDR90 MAP3K11 DUSP2 PPM1A MBNL1 FHIP2A ZFR SFN HMGCS1 IER3 P4HB IER5L NOL9 KPNA2 RBPJ LSM14A FAM3C RPL13A MYO1C PRKAR1A PLAGL2 DICER1 TCOF1 BAHD1 H3C14 KLHDC10 TPP1 COLGALT1 VKORC1L1 MT1G PTPA ABL2 CLDN4 ZNF469 NR2F2 PMAIP1 CASP8 CNNM3 GTF3C4 MSMO1 KLHL21 LAMP2 APP TM9SF4 NCSTN ZNF680 SNRPA RDH10 ANKRD33B ANKRD9 SELENOK ARPP19 PRKCSH MKNK2 SETD5 RAPGEF2 DAZAP2 MLXIPL TXNRD1 LIMK1 NOP56 MLLT1 ID1 SEC14L1 IRS1 SCAMP4 PALD1 KLF13 GPCPD1 PLEKHA1 MED13 SDE2 LRFN4 MZT2A BLMH RPLP1 DENND5A RHOB NECTIN2 FZD5 SRC KCTD13 TNPO1 ARHGDIA NME1 GNG5 LRRC8D ITGA2 CDR2 CNNM2 RTL6 SERTAD2 CAMTA1 AKAP13 DNASE1 ZIC2 EEIG1 SPCS3 MLST8 CDCA8 SETDB1 CDC25B ATL2 SLC38A2 SMARCE1 MPRIP SDC3 SRPRA SOX4 ZBTB46 MT1E FRS2 AHNAK CTSD AMER1 KIF3B E2F2 ZC3H4 JUNB ZFAND3 GATAD2A SMARCC2 H2AC15 GRAMD1A ATL3 ENPP5 ZNF282 TBC1D20 SLC35B4 MAP3K10 PKD1 SPG7 FOXK1 HUWE1 EGFL7 PRR13 USP45 CGN PPARD CYBA AEN AP1S1 ILRUN SPRED2 ZNF675 SMC1A ZBTB20 ZNF483 TADA2B IER2 KLHL13 CLUH SLC3A2 LAMC1 CPNE7 DCAKD B4GALT5 ACTN4 LOC102724428 TANC1 NAT14 TSPAN15 JMJD1C CAPN15 ZNF107 PCDH7 CHD4 SQSTM1 DUS1L EFNA1 ZFAND5 TRMT61A TLN1 SLC39A1

Column: NIHMS832530-supplement-supp_table7.xlsx-FH-AGO2-5XA-Unnamed_7
Caption: bound primarily to sites within mRNA 3′ UTRs (Fig. 6a, Extended Data Fig. 10b, **Supplementary Table 7**)
Genes (1440): ZBTB39 PPP1R37 MYRF MRTFB R3HDM4 SEMA6B DOHH DSG2 TBC1D24 SLC26A6 ZDHHC7 AGRN EZR ARHGAP18 CAVIN1 TLCD5 CTNND1 PDHA1 MRPL12 IFFO2 TUSC2 GSK3B TPP1 SOX9 PBXIP1 COX6A1 KCTD2 BCORL1 E2F3 ARID3B RBSN KLHL15 IGF2BP2 WDR5 LMBR1L TUBB4B TMEM127 SLC4A7 SKI TUBB CELF1 THEM6 PNPLA6 EML3 RPL7A RNF44 PPARD YTHDF1 SF1 EFNA1 NFKBID ZNF609 FAT1 TOR4A LNPEP SHLD2 NSD1 PPP3CA NECTIN3 PIP5K1A BUB1B-PAK6 PRMT2IP KIF5B BICRA ARHGEF12 TIFA DCUN1D3 LBR TMBIM1 MAP3K11 GTPBP2 MAP7D1 PXN MZT2A COQ8A NRBP1 SKP1 KLHDC10 KPNB1 FEM1A SLC39A1 KLF16 ULK1 AGFG1 SRRM3 ID3 CROCC RTN4 MLST8 KIAA0232 ATL2 LGALS3BP DPY19L1 DVL1 GRAMD1A AGO4 CD151 SMARCD2 ANP32D ABHD5 ZBTB5 GNAI2 TTLL12 WDR90 TSPAN14 PPRC1 ZNF346 TRMT61A FLNA DNASE1L2 RAP1GAP2 SREK1 MYADM RBM12B PPHLN1 LHFPL2 ANKRD13B TCF7L1 GATA2 KIAA2013 SACK1H TAF1 MFSD12 TET3 SPPL2B TULP4 SEC16A CDK2AP2 MMP15 METAP1 RAPGEF1 CADM4 HMOX1 AKT2 EIF2S3 AREG ZBTB34 TNFRSF10B BAHCC1 DEGS1 HSP90AA1 STARD7 SNX4 ANXA1 RREB1 TP53INP1 CDKN1B RMND5A DNAJB9 UBE2Z TSC22D2 RPLP1 ADGRL1 GRB2 ADAM11 PLEC WASF2 CD276 CSDE1 SRC SEC23A FSCN1 EREG VMA21 SPATA2 CHAMP1 ATR FNDC3B WNT16 HSPA1A CENPB KMT2B ATP11A UBTF H2AC6 COPS5 SERF1B MSMO1 SLC1A5 PDE4B MAU2 KIF2A NUTF2 MAP2K7 ATOSB MED13L EIF3G KLHDC3 KCTD13 PKD1 VPS37B MPRIP MCM7 APLP2 F2RL1 MT1E ING5 CHD7 RRBP1 UBQLN1 TADA2B MAP2K3 H1-0 DDIT4 GTSF1 CARM1 RPS6KA3 ATP13A3 NKIRAS2 FBXL6 NCOR2 EMC10 ARF1 HIPK2 MED13 PURA MEN1 AZIN1 EGR1 SETD5 CYP51A1 ERF NFIA MT2A XIAP DUSP7 ZNF25 H3C14 SLC71A1 MBD1 INO80D DOC2A OPA3 BRD3 DCBLD1 MAP3K10 SMARCC2 ACTN4 NDST1 FAM161A ZFAND3 CCNF PDIK1L NFE2L2 ZNF267 MAT2A MAP3K9 ODC1 SPC24 LPCAT3 SPINT1 SLC22A23 NUP58 WASF1 SPATA2L KLHL28 ERO1A SDC1 DNAJB1 PIEZO1 RAP2B AGPAT4 SUCO SMARCD1 CTDSP1 FAM53C PIAS4 IER2 SYDE1 IVNS1ABP TVP23B H2AC13 STRADB DHCR24 MOGS TES PTP4A1 SND1 TMED7-TICAM2 GPC1 STRN4 MAML1 SLC7A1 MSN TUBA1C SPCS3 TGIF1 MAZ ARK2C ADM SLC35E2B CDV3 NCSTN ADGRE3 UBN2 LRFN4 TRAF7 PCMTD1 LMTK2 HSPG2 KCNN4 ENTREP3 CUX1 KCNH3 NOVA2 ZYX MORF4L1 DYNLT1 SYNGR2 ZFP36L1 NPLOC4 PRKRIP1 SPTY2D1 RUSC1 ITGA5 NUAK2 LAPTM4A WDR6 CNOT12 FOXO3 ROMO1 PLEKHG5 STC2 PLXNA3 RAD54L2 APH1A PARP1 RANGAP1 WNK2 DICER1 DALRD3 UBE2O UGCG KLHL23 AGO2 GRINA PDP1 ZFP91 LIMA1 RABGAP1 MTCL2 FOSL1 SBK1 RPL18 MCL1 FOXC1 NOP14 MPZL1 BCL2L11 TOMM20 TIMP2 RETREG3 COL27A1 CDCA8 EFNB2 EPHA2 ELL PCDH7 SNRNP200 PLEKHB2 LONRF1 MTA2 SPRTN PSKH1 SPEN EXTL3 WNK1 DAZAP2 QSER1 DUSP2 LIF INSIG1 BMP4 PDP2 HS3ST1 ACTB NACC1 JUND NFIC KAT6A CREB3L2 SELENOK TCOF1 ORMDL3 KCNC4 ZC3HAV1L ZFP36L2 ITPRIPL2 CEP19 CERCAM LAMA5 CHPF CDC25B ZFHX4 NOLC1 ATP6V1G1 KLHL18 SLC3A2 CDT1 COL6A2 ZBTB37 ZNF281 ZNF74 PLAGL2 GPCPD1 FSD1L IPMK CTSA IP6K1 RBPJ DAPK3 GFPT1 DCBLD2 MYC DDI2 EP300 RAB22A CRKL TRMT112 PDXK MATCAP2 CALM3 ANAPC2 GIGYF1 PDCD11 ZNF264 CLUH LAMC1 SESN2 TRAM2 TAOK2 TRIOBP ARID3A POLR1A GINS1 MXD4 BAP1 VTI1A H3C4 SDE2 ZCCHC14 SLC29A2 MAF1 PODXL SPOP CPNE7 GBA2 BLTP2 WAC ONECUT3 FBRSL1 DNAJB12 THRA OXSR1 ZC3HAV1 ZNF827 FAM3C KCNK6 SRRM2 MID1IP1 SFXN1 AKAP13 NR1H2 ISYNA1 TOR2A TRIP10 HMGB1 REV3L PPFIA3 KMT2A SRPRA DENND5B RAB1B VCL SLC35B4 LPCAT1 CNN2 PIP4K2A BACH1 RPAP1 TRIAP1 CCDC117 XXYLT1 ATXN2L NAB2 WDR82 AMER1 FBXL16 CDC34 DENND4B CBX8 TMED5 KLHL13 LYSMD4 STK38 BRD1 MBD3 NMD3 HMGXB4 ALG3 RTL8C AAMP MAVS SNRPA ATXN7L3B TTL TFRC GIT1 PACS1 TSKU CEP170B SCD ISCA1 PGAP4 AP3S1 EIF4G2 USP36 TMEM138 ISG20L2 BAZ2A MBNL1 CNNM3 PHF12 EIF4EBP2 REEP4 VPS39 KLF2 IGF1R MKI67 TPI1 ZIC2 FAM110C ZNF282 CLSTN1 KLF3 SUN2 RIMS3 ANO8 MROH6 OTUD7B KIF3B BIN1 RRP1B DHCR7 PABPN1 SCAMP2 SRSF4 CGN TRIO CHAC1 KLC2 TMUB1 MSI2 EHD1 ZNF800 NUDT19 FOXJ3 EIF1AD U2SURP CDCA4 ITGB1 GAN CLCN5 ALKBH5 CYP24A1 CELSR1 ASB13 DNAJB14 GPR137B SLC30A3 TNFRSF1A SLC25A10 EFNB1 PDE4A IPO9 POLR1G EEIG1 ZBTB4 GSR PRSS8 SERTAD2 PCBD1 TET1 HDGF VAPB SMARCA5 TRAF2 CTDSP2 TMCC1 GGA3 CCNI FHDC1 LRRC8D TSPAN15 SERPINH1 MLLT1 ZBTB46 FBXL19 STK40 PRR14L RHOC RGS2 TMED9 MLXIPL IER5L ZFTA REXO1 PDE3A DGCR2 SHISA5 GDI1 YRDC MDM2 PABPC1 NACC2 KMT5C NDUFB2 ZNF367 RNF135 DDX21 ADAM19 H3C15 SLFN5 TRIM56 CAPN1 BRMS1L TOMM40 SEMA7A JMJD1C NR4A1 IGF2BP3 CALM1 PPIF JAG2 CEBPA H3-3B HEXIM1 GPHN DNASE1 FRMD8 NAPEPLD POGZ TBC1D17 NECTIN1 RUFY3 USP45 CDC42SE1 NECTIN2 PCIF1 DKK1 WBP2 NXN SLC37A1 MAST1 ZC3H12C ANKRD9 ZNF675 RPS19BP1 ZFYVE16 MRPL20 SUN1 FHIP2A ZNF91 SKP2 ABCE1 PRKCSH ZDHHC18 MEF2D POM121 CNOT4 CSK MAPK6 CEP295 CACNA1H KCTD20 RASSF3 NPM3 TGFA SERTAD3 ABL1 LARGE2 SOCS3 POLDIP2 CDC25A MFHAS1 NCKAP5L CBX1 SLC39A14 YWHAH DCAF7 PGK1 FXR1 LIMD1 DCAKD RFX1 VHL MAGI1 ZSWIM6 CBX4 SPTAN1 FAM53B TMBIM6 COL6A1 CSPG4 PPM1A CERS2 RPL13A EHD2 TNFSF9 EMP1 ATG12 CCNT1 REEP3 TCF7L2 TMEM184B CPA4 BRWD3 SYVN1 RBFOX2 ZBTB20 ELFN2 ATP8B2 GPRC5A RARA TMEM170A ARPP19 PIM3 HNRNPUL1 RFC2 PRRC2B KMT2C H2AC17 ETV3 U2AF1 EIF4G1 HMGA2 ITGA3 PMP22 TMEM109 JPT1 CYTH1 MIA3 LOC102724594 CHD4 RITA1 ZEB1 BAK1 IREB2 SOCS7 SEMA4B MT1G BCL3 TM9SF4 S100A16 NCS1 SREBF2 GLIS2 MRPL11 MTAP SRSF2 NR6A1 FGFRL1 P4HB BCL2L12 C6orf62 DUSP5 SLC2A1 RPS6KC1 SMARCE1 H3-5 NAA40 RNF4 DESI1 H2BC15 CAV2 NUCKS1 PHACTR4 SMARCAD1 JMJD8 METTL2B AEN RPL30 IRS1 MAPK1 CLDND1 MDK TMEM168 CREBBP UQCR10 SAR1A PDE7A CALU TLN1 SH3BGRL3 SIK1 DOT1L DNAJC5 PROSER3 MLEC ANKRD11 ANXA2 ASAP2 RHOB CEACAM19 LEPROTL1 RO60 USP42 EFR3A SLC25A37 MBD6 KLHL21 PPP1R9B G3BP1 COX6C SH3GL1 C8orf58 E2F2 METAP2 FASN F3 PFN1 AMD1 TMED10 BTG2 PALLD UBAP2L ATG9A POLR3D ANKRD27 CC2D1A TOB1 PLK2 RERE CAV1 H4C14 CD164 PLXNA1 RTL8A PHC3 TOP1 TUBA1B COMMD5 SLC67A2 HIF1AN KDM2A CDKL5 ARRDC3 NCOA3 SLC60A2 TTYH3 MTDH MIB1 DPM2 ZBTB47 CTSD SELENON MAPK8 ATL3 OTX1 DDA1 KITLG RBM38 MINK1 MEX3D ERRFI1 TMEM41A GNA11 KLF6 NSD2 MALL LMNB2 USP37 PHAF1 CRCP TATDN2 TBC1D20 PANK3 FCF1 GADD45GIP1 SLC45A4 DNMT3B FZD5 RIPOR1 PABIR2 SLC17A5 PNRC2 PGM2L1 EMC1 GNG5 SFN CERK CCDC71L P3H1 TUFM ADGRE5 PPDPF ANKRD33B ILRUN SEC14L1 MRPS7 REST CLCF1 MNT ZNF865 MARCKSL1 ADNP IMPDH1 ZNF217 ZBTB7A COLGALT1 TECPR2 YOD1 GALE PAFAH1B1 PIM1 NOP56 SPG7 PSAP HOXA1 SCARB1 TRAPPC14 LATS1 COL1A1 HSD17B10 HMGCS1 RLF RAB35 ATP13A2 IER3 ARL6IP1 H2AX BCAT2 GPSM1 ZNF385A PEDS1 ERLIN1 TSPAN4 RAF1 ROCK2 KDM4A CCNT2 ITGA2 ARHGDIA PPIB SCN1B SNIP1 NTSR1 EPB41L4B SLC5A3 DYNLL2 CASP8 ITPRID2 ZMYM3 NBL1 LDLR DPF1 MAN1B1 KMT5A YWHAG TRIB1 MYO1C BCL9L TMA7 OTUD4 LRRC59 STOM VKORC1L1 FGFR3 ACVR1B SESTD1 GRM4 VMP1 SERPINB9 HBEGF NCLN RNF38 DNAJC16 SOWAHC NKRF STAT3 PTPRF RHEBL1 VGF STK11 PRR14 USP31 TMEM245 FZD6 PHTF2 RNF19B RTKN B4GALT5 VPS25 ATP2A2 PCBP2 PXYLP1 POM121C SLC39A13 HYOU1 LMNA ACADVL DCAF15 AP2S1 ABCC2 NME1 RGS16 IGSF8 BAHD1 NOTCH1 CLTC ALG13 MOB1A PER1 HNRNPA0 TANC1 SLC52A2 SPRED2 AKAP12 SOX4 SLC38A2 CHD2 LRRC8A GDF15 JARID2 PMAIP1 NUP62 FAU PRCP COL4A5 SRM PRKAR1A MAFG UHMK1 HIPK3 MIER2 ZFHX3 SLC35D2 NUP210 ITGB5 LRRC58 PHC2 ARF5 NF2 FBXL18 ATXN1L TMEM201 ZNF512B DBN1 PIGT NFIX ZNF483 PCCA CALR CDR2 FOXK1 IFNAR2 EIF4A2 FOSL2 DUS2 CSNK1E NUFIP2 S100A10 STK35 BRK1 CBARP CTXN1 TACC1 PSMB2 CASKIN2 PLAU LASP1 ABHD10 GIPC1 KMT2D MYH9 SMC1A KIF21A CRK CDR2L CLDN4 NIBAN2 DUS1L PRR13 RBM14 FGFR1 PTPN14 CHERP TNRC6C ARID1A OSBPL5 XPNPEP3 C1QTNF6 ARF3 CDC50A PTGES3 SYNE4 CAPZA1 KPNA2 CDC42 SIN3B G6PC3 TXNRD1 SLC25A22 SETD7 SDC4 CYB5R3 ATF7 SCAMP4 RDH11 DDX3X MSI1 GAK KHSRP S100A11 ANKRD52 ADISSP ZNF740 SPRY4 B3GNT5 HIC2 CUEDC1 RAPGEF2 PRDM1 ZNF469 HGH1 NOC2L WEE1 POLR3G ZFP36 CDCP1 ATXN7L3 SAMD8 RDH10 PTPRJ PARD3 CCNE1 BBC3 MET PLAGL1 SMURF2 ZNF92 FBXO31 PLK3 DDX6 MAPRE3 RAB11A LAMP2 ANKRD46 GRK2 PXDN CAMTA1 LTV1 RPS29 FBXW7 CKAP4 CACUL1 ABHD12 SUSD6 BLMH SP6 EEF1D ARHGAP39 LRP10 PSME3 ZDHHC1 ACTR2 MLXIP LIMK1 SLC7A5 DENND5A ATP6V0E2 RARG LATS2 NAT14 GNL3 ZBTB7B TFPI PHLDA1 PSAT1 TOR1B TRAF4 INF2 SAE1 IL6R SRF PALM2AKAP2 RTL6 ZFR FAM222B SETD1A MYLIP CSTB SLC19A1 CHMP7 SCML2 ZNF708 DVL3 RRM2 LRRC57 FKBP4 CMIP RAB5B JUN NIN CPTP MPV17L2 TCP1 APBB2 PRDX1 TNRC6A MGAT4B SERBP1 CCAR2 APP SAPCD2 SETDB1 ZNF652 HAS3 MYBL2 IMPA1 PALD1 CECR2 TNFRSF12A HMGA1 EPHB4 CDC42EP2 IPO7 SDC3 SNAI1 H2AC15 BAIAP2 ASPNAT GATAD2A AXL ARHGAP12 BRI3 BRPF3 H2BC12 JUNB PHLPP2 DCAF8 PAPOLA PIP5K1C REEP5 CBX2 ELK3 BTBD2 PRRC2C TIMM17A FOXD1 ACVR2B POFUT4 FURIN CNNM2 MOB3A GTF3C4 SEMA4C MEPCE RBMS1 SLC25A25 CCND1 TOB2 CLASP1 SLC7A6 ARHGEF2 PPIL4 SON E2F4 ORAI1 IRF2BPL PLXNB2 RNPEPL1 BRD2 PI4KB HOMER1 LTBP3 RHPN2 NRARP BDKRB2 TICRR SLK PDPR RNF111 CYBA RETREG2 GAPDH RPL41 ZNF680 PIP4P1 RASSF7 MOV10 ENPP5 TNRC6B E2F1 AP2M1 SEC61A1 H4C16 PSMD3 GPBP1 UPF1 ZNF791 CPOX ID1 SLU7 TMEM167A TMEM64 IGF2 EIF5A SPCS1 C3orf52 MIDN CDK16 TRABD SOX12 TNPO1 TEP1 PTPA ZNF107 ESPL1 PARD6B TIMM10 CDK6 LSM14A RCC2 CYBC1 DUSP4 KATNAL1 SLC43A2 GID4 TRIM28 CBX6 EGFL7 LARP1B G2E3 ARHGAP29 PPP1R15B HUWE1 ZCCHC3 ZFAND5 ABL2 HERC2 VDAC1 POLR2A LSM14B SMIM13 LYPLA2 RNF130 PHF8 CCDC9 UBE3C PTGFRN DAB2IP MATCAP1 CAPRIN2 POLR3A GRK6 MED1 SLC35A4 PIK3R2 KPNA4 PRKACB DDOST UBE2K G3BP2 RNF31 CNEP1R1 YWHAZ KDM6B SQSTM1 BSG AHNAK ZC3H4 ZNFX1 GRSF1 TLE5 AP5B1 NR2F2 SOCS1 DGKD TBC1D31 MAP3K14 MFAP3L RSRC1 LRCH4 ALDH1A3 MKNK2 CAPN15 SIX5 TIGAR OGT ZFYVE9 QSOX2 CDS2 MAP4 LIMD2 RSL1D1 AP2A1 XYLT2 HNRNPK CD59 FRS2 PLEKHA1 TSC22D1 IQSEC2 AP1S1 C11orf68 FAM217B SLC25A44 QKI MEAK7 ALDOA PAM FOXK2 RNASEK RAN SLC16A3 GPR157 ZMIZ1 SLC6A9 NICOL1 CDKN1A KLF13 CMTM4 TMEM43 ZNF579 SATB2 FTL RGS6 CFL2 EFHD2 TMEM121B ZNF395 NOL9 MIER3 LETM1 FAM234A PLEKHJ1 ATG16L1 HOXB6 SETD1B
